Paper: PMC12436998 (part 1 of 6)
Source: Rummagene, which extracts columns of genes from supplementary tables. Genes are given as human symbols even where the study used another organism, and not in the table's order.

Column: GLIA-73-2167-s011.docx-0-Gene
Genes (7): BMP4, GAPDH, PAX6, SDHA, SOX2, TBP, TNNT2

Column: GLIA-73-2167-s010.xlsx-STab5-Aggrewell_DEGs-Unnamed_7
Genes (356): AACS, ACTA1, ADAMTS16, ADAMTS8, ADCY2, AEBP1, AGPAT2, AJAP1, AK4, AKAP7, ALCAM, ANOS1, ANP32A, ANXA11, ARHGAP29, ARL4C, ARPC3, ARRB1, ATXN7L1, ATXN7L3B, B3GALT5, BASP1, BCAP29, BHLHE41, BMI1, BTF3, C19orf33, C5orf24, C6orf141, CABP1, CACNB4, CAMKV, CAPG, CASP7, CAV1, CBLN1, CBR3, CBX4, CCDC177, CCDC80, CCKBR, CCND2, CD83, CDH6, CDKN1C, CEBPZOS, CETN3, CFAP95, CHST8, CLIP2, CNOT6L, CNPY2, COL13A1, COL4A5, COL6A1, COL6A2, COMMD8, CORO2A, CPT1A, CRLF1, CRYBG1, CSKMT, CTSL, CXCL12, CYLD, CYP1B1, CYP26A1, CYP26C1, DCLK1, DDAH2, DIAPH2, DLC1, DLG2, DLX5, DNM3, DNMT3B, DPP7, DSEL, DSP, DTX2, DUSP12, ECEL1, EDN1, EDNRB, EED, EFNA5, EIF2AK4, EIF2B1, EIF4A3, ELAVL2, ELF1, ENPP1, EPHA4, ETV4, ETV5, EXOSC3, EZR, FABP5, FEN1, FERMT1, FEZF1, FGD5, FGF19, FGF4, FGFR1, FJX1, FLNB, FLRT3, FN1, FOXH1, FRZB, FSCN1, FXYD5, FXYD7, FZD5, FZD7, FZD8, GABBR2, GABRB3, GALNT6, GALNT8, GAP43, GCLC, GDF3, GLI1, GLT8D1, GPC3, GRHPR, GSTO1, GTF2H2, HACD3, HAPLN3, HEBP1, HERC6, HESX1, HEY2, HHLA1, HIBCH, HK1, HLTF, HMOX1, HNRNPA2B1, HNRNPH2, HSPA2, IDH3A, IER3, IL17RA, IMPDH1, INA, IQGAP2, IQSEC2, IRX3, ITPR2, JAZF1, KCNK6, KCNS3, KIAA1191, KIFC1, KISS1R, KRT18, LHX5, LIMA1, LIMS2, LIX1, LMO1, LPAR3, LRFN5, LRP10, MAD2L2, MAF, MAML2, MARCKS, MCCC1, MDFI, MED12, MED23, MET, MEX3D, MLEC, MORF4L1, MRAP2, MRPL22, MRPL3, MRS2, MSI1, MT1E, MT1F, MT1X, MT2A, MYL4, NAP1L3, NATD1, NEFL, NFATC1, NFE2L3, NIPAL1, NOM1, NPDC1, NRIP3, NSD2, NSG1, NSMCE3, OIP5, OSBPL10, OSTC, OTX2, PACSIN3, PAPLN, PAPPA, PCDH18, PCDH8, PCLAF, PCSK1, PCYOX1L, PDGFA, PDP1, PDZD4, PEA15, PFN1, PGM1, PGPEP1, PHLDA2, PHLDA3, PIWIL2, PKM, PLCL2, PLSCR1, PNRC2, POLI, POLR3G, PON2, POU3F1, PPARGC1B, PRDM14, PRKCA, PRMT2IP, PRRT2, PRSS23, PRTG, PSMD5, PSMD9, PTH1R, PTPRF, PTPRZ1, PXK, RACGAP1, RARRES2, RASGRF2, RASGRP2, RASIP1, RBP1, RFLNB, RGMA, RHOF, RHOU, RMI2, RNF125, RNF144B, RNF145, RPL10A, RPRML, RPS27L, RPS7, RRAGD, RRM1, S100A10, SALL1, SALL3, SCG3, SCGB3A2, SEMA4C, SEMA6D, SEPHS1, SEPTIN6, SERINC5, SERPINB6, SESN3, SFRP1, SH3BP4, SHISA3, SIX3, SIX4, SKA3, SLC16A10, SLC22A23, SLC25A5, SLC35E2B, SLC39A10, SLC43A1, SLC43A3, SLC4A4, SLC7A5, SMARCA2, SOX21, SOX4, SPATS2L, SPECC1, SPINK5, SPON2, SPRY4, SYN2, SYNPO2, SYT2, SYT4, TACC1, TAOK3, TBC1D30, TBX1, TFDP1, TFPI2, TIMP4, TMEM130, TMEM132B, TMEM200B, TMEM63A, TMSB15A, TMSB4X, TMT1A, TNFRSF19, TNIK, TNNT2, TRABD2A, TRIM26, TRIML2, TSLIG3A, TTC39B, TTN, TUBB2A, TUBB6, UAP1L1, UHRF2, ULK3, USP28, UTF1, VAMP8, VASH2, VAT1L, VENTX, VWCE, WASF1, WIPF1, WNK2, WNT5A, YAP1, ZFP36L2, ZIC2, ZNF134, ZNF398, ZNF502, ZNF528, ZNF600, ZNF649, ZNF677, ZNF71, ZNF850, ZSCAN2

Column: GLIA-73-2167-s010.xlsx-STab5-Aggrewell_DEGs-Unnamed_9
Genes (354): AACS, ADAMTS16, ADAMTS8, ADCY2, ADCYAP1R1, ADGRL1, ADM, AGPAT2, AKIRIN1, ANKRD35, APELA, APLP1, ARHGAP22, ARHGEF5, ARRB1, ATP1A2, BCAP29, BICDL2, BMP4, BOC, BST2, BTBD17, BTF3, C1orf115, C6orf132, C8orf76, CABLES1, CABP1, CAMKV, CAPG, CAPN2, CBR3, CBX4, CCDC169, CCDC69, CCKBR, CDC42EP3, CDCA7L, CDH11, CDH2, CDK14, CEBPZOS, CFAP95, CGNL1, CHST8, CKB, CLDN11, CLDN15, CNMD, COL2A1, COL4A6, COL6A1, COL6A2, COL9A1, CPNE7, CPT1A, CRABP2, CRB2, CRLF1, CRYBG1, CRYM, CTNNA2, CTSB, CXCL12, CXCL14, CXXC4, CYGB, CYP26A1, CYP26C1, CYP2S1, DHRS3, DHX40, DIAPH2, DIRAS3, DLAT, DLK1, DNAJA4, DPEP3, DSEL, DTX2, DUSP8, DYNC1I1, DZIP1, ECEL1, EDNRB, EFNA5, ENC1, EPHA4, EPHA7, ERBB2, ETV4, FABP5, FBLIM1, FBXO2, FERMT1, FEZF1, FGD5, FGF19, FHDC1, FHOD3, FJX1, FLNB, FLRT3, FOXC1, FOXH1, FOXI3, FOXO4, FRAT2, FRZB, FSCN1, FUCA2, FUT9, FZD2, FZD5, FZD7, GABRB3, GADD45A, GALK1, GALNT6, GALR2, GAS7, GATA5, GDF3, GLB1L3, GLI1, GLI3, GLIS2, GNA14, GNG12, GNG2, GOLGA8B, GPC3, GPR173, GRB7, GREB1L, GSTP1, GTF2IRD1, HEY2, HHAT, HHLA1, HK1, HMGA2, HMOX1, HS6ST2, HSF2, IDH3A, IFT74, IGFBP4, IGFBP5, IMPDH1, INA, IQSEC2, IRX3, ITPR2, JAK1, KAT7, KCNH2, KCNJ4, KCNK6, KCNS3, KDR, KEAP1, KISS1R, LAPTM4B, LBH, LCK, LGI2, LHX2, LHX5, LIX1, LMO1, LPAR1, LZTS3, MAB21L3, MAD2L2, MAF, MANEAL, MAPK10, MDGA1, MECOM, MEIS2, MEST, MET, MIXL1, MLEC, MLYCD, MMP25, MPP1, MRAP2, MRPS25, MRS2, MT1F, MT2A, MTHFD1, MVB12B, MYO3B, MYOZ3, NDRG2, NEBL, NEFL, NEFM, NFATC1, NOG, NOS1, NOVA1, NR2F2, NRG1, NSG1, OLIG3, OTX1, OTX2, P2RY1, PACSIN3, PALLD, PAMR1, PAPPA, PAX6, PAX7, PCDH11Y, PCDH7, PCED1A, PCLAF, PCSK9, PDGFA, PDPN, PDZD4, PEBP1, PGM1, PIK3CD, PIWIL2, PKDCC, PLAAT5, PLAC9, PLCL2, PLEKHA2, PLPP2, PLSCR1, PLXNA2, PNMA6A, POU3F4, PRDM1, PRDM14, PRKCA, PRRX1, PRSS23, PRTG, PTH1R, RARRES2, RASIP1, RAX, RFTN1, RHOU, RIPK4, RNF19A, RPRM, RPRML, RRP12, RSPO3, RTP1, RYR1, S100A10, S100A16, SALL3, SCGB3A2, SCNN1A, SEMA6D, SERPINB6, SERTAD4, SESN3, SEZ6, SFRP1, SGK1, SHISA2, SHISA9, SIX3, SLC16A10, SLC16A3, SLC17A5, SLC22A23, SLC27A3, SLC30A3, SLC35F2, SLC38A5, SLC43A1, SLC4A11, SLC6A6, SMARCA2, SMOC1, SMPDL3B, SOX5, SPATS2L, SPEG, SPRY4, SQSTM1, SRY, SSBP2, SYNGR1, SYPL2, SYT2, SYTL4, TBC1D16, TBL1Y, TBX1, TEAD4, TENM4, TENT5B, TFAP2B, TFE3, TFPI, TIMP4, TKT, TLE4, TMSB15A, TMT1A, TNFRSF19, TOMM40L, TPBG, TRABD2A, TRIM26, TRNP1, TSLIG3A, TSPAN11, TTYH2, TUBA4A, TUBB2A, TUBB6, UAP1L1, UGP2, UNC13A, UNC5B, UTF1, VAMP8, VENTX, VIPR2, VRTN, WFDC2, WNK2, XRRA1, ZBTB3, ZBTB42, ZDHHC22, ZEB2, ZFHX4, ZNF398, ZNF503, ZNF518B, ZNF521, ZNF528, ZNF608, ZNF649, ZNF664, ZNF677, ZSCAN10, ZSCAN2

Column: GLIA-73-2167-s010.xlsx-STab5-Aggrewell_DEGs-Unnamed_16
Genes (354): AACS, ADAMTS16, ADAMTS8, ADCY2, ADCYAP1R1, ADGRL1, ADM, AGPAT2, AKIRIN1, ANKRD35, APELA, APLP1, ARHGAP22, ARHGEF5, ARRB1, ATP1A2, BCAP29, BICDL2, BMP4, BOC, BST2, BTBD17, BTF3, C1orf115, C6orf132, C8orf76, CABLES1, CABP1, CAMKV, CAPG, CAPN2, CAST, CBR3, CBX4, CCDC169, CCDC69, CCKBR, CDC42EP3, CDCA7L, CDH11, CDH2, CDK14, CEBPZOS, CFAP95, CGNL1, CHST8, CKB, CLDN11, CLDN15, CNMD, COL2A1, COL4A6, COL6A1, COL6A2, COL9A1, CPNE7, CPT1A, CRABP2, CRB2, CRLF1, CRYBG1, CRYM, CTNNA2, CTSB, CXCL12, CXCL14, CXXC4, CYGB, CYP26A1, CYP26C1, CYP2S1, DHRS3, DHX40, DIAPH2, DIRAS3, DLAT, DLK1, DNAJA4, DPEP3, DSEL, DTX2, DUSP8, DYNC1I1, DZIP1, ECEL1, EDNRB, EFNA5, ENC1, EPHA4, EPHA7, ERBB2, ETV4, FABP5, FBLIM1, FBXO2, FERMT1, FEZF1, FGD5, FGF19, FHDC1, FHOD3, FJX1, FLNB, FLRT3, FOXC1, FOXH1, FOXI3, FOXO4, FRAT2, FRZB, FSCN1, FUCA2, FUT9, FZD2, FZD5, FZD7, GABRB3, GADD45A, GALK1, GALNT6, GALR2, GAS7, GATA5, GDF3, GLB1L3, GLI1, GLI3, GLIS2, GNA14, GNG12, GNG2, GOLGA8B, GPC3, GPR173, GRB7, GREB1L, GSTP1, GTF2IRD1, HEY2, HHAT, HHLA1, HK1, HMGA2, HMOX1, HS6ST2, HSF2, IDH3A, IFT74, IGFBP4, IGFBP5, IMPDH1, INA, IQSEC2, IRX3, ITPR2, JAK1, KAT7, KCNH2, KCNJ4, KCNK6, KCNS3, KDR, KEAP1, KISS1R, LAPTM4B, LBH, LCK, LGI2, LHX2, LHX5, LIX1, LMO1, LPAR1, LZTS3, MAD2L2, MAF, MANEAL, MAPK10, MDGA1, MECOM, MEIS2, MEST, MET, MIXL1, MLEC, MLYCD, MMP25, MPP1, MRAP2, MRPS25, MRS2, MT1F, MT2A, MTHFD1, MVB12B, MYO3B, MYOZ3, NDRG2, NEBL, NEFL, NEFM, NFATC1, NOG, NOS1, NOVA1, NR2F2, NRG1, NSG1, OLIG3, OTX1, OTX2, P2RY1, PACSIN3, PALLD, PAMR1, PAPPA, PAX6, PAX7, PCDH11Y, PCDH7, PCED1A, PCLAF, PCSK9, PDGFA, PDPN, PDZD4, PEBP1, PGM1, PIK3CD, PIWIL2, PKDCC, PLAAT5, PLAC9, PLCL2, PLEKHA2, PLPP2, PLSCR1, PLXNA2, PNMA6A, POU3F4, PRDM1, PRDM14, PRKCA, PRRX1, PRSS23, PRTG, PTH1R, RARRES2, RASIP1, RAX, RFTN1, RHOU, RIPK4, RNF19A, RPRM, RPRML, RRP12, RSPO3, RTP1, RYR1, S100A10, S100A16, SALL3, SCGB3A2, SCNN1A, SEMA6D, SERPINB6, SERTAD4, SESN3, SEZ6, SFRP1, SGK1, SHISA2, SHISA9, SIX3, SLC16A10, SLC16A3, SLC17A5, SLC22A23, SLC27A3, SLC30A3, SLC35F2, SLC38A5, SLC43A1, SLC4A11, SLC6A6, SMARCA2, SMOC1, SMPDL3B, SOX5, SPATS2L, SPEG, SPRY4, SQSTM1, SRY, SSBP2, SYNGR1, SYPL2, SYT2, SYTL4, TBC1D16, TBL1Y, TBX1, TEAD4, TENM4, TENT5B, TFAP2B, TFE3, TFPI, TIMP4, TKT, TLE4, TMSB15A, TMT1A, TNFRSF19, TOMM40L, TPBG, TRABD2A, TRIM26, TRNP1, TSLIG3A, TSPAN11, TTYH2, TUBA4A, TUBB2A, TUBB6, UAP1L1, UGP2, UNC13A, UNC5B, UTF1, VAMP8, VENTX, VIPR2, VRTN, WFDC2, WNK2, XRRA1, ZBTB3, ZBTB42, ZDHHC22, ZEB2, ZFHX4, ZNF398, ZNF503, ZNF518B, ZNF521, ZNF528, ZNF608, ZNF649, ZNF664, ZNF677, ZSCAN10, ZSCAN2

Column: GLIA-73-2167-s010.xlsx-STab5-Aggrewell_DEGs-Unnamed_18; GLIA-73-2167-s010.xlsx-STab5-Aggrewell_DEGs-Unnamed_25
Genes (661): ABHD12B, ABTB2, ACOX1, ACTA2, ACTRT3, ADAMTS16, ADAMTS8, ADCY2, ADGRG2, ADGRG6, ADM, AGBL5, AGO3, AJAP1, AMER2, ANKH, ANKRD33B, ANKS1A, ANXA11, ANXA2, APBA2, APELA, APH1B, APLP1, ARF4, ARHGAP42, ARK2C, ARL3, ARRB1, ARX, ASXL1, ATP1A2, ATP6V0A4, B3GALT5, B3GNT7, B4GAT1, B9D2, BAHCC1, BCL11B, BCL7A, BCOR, BEX2, BMERB1, BMP4, BMPR1B, BNC2, BNIP3, BOC, BRD3OS, BTBD17, BTF3, C13orf42, C1orf115, C5orf24, C6orf132, CABLES1, CACNA2D1, CAMK1, CAPN1, CAVIN1, CBR3, CBX6, CCDC125, CCDC169, CCDC177, CCDC181, CCDC186, CCDC28A, CCDC69, CCDC80, CD24, CD55, CD99L2, CDC14B, CDH11, CDH2, CDK6, CDKN1C, CEBPZOS, CELF5, CES2, CFAP91, CFAP95, CGN, CGNL1, CHPF, CHST8, CHST9, CLGN, CLIC4, CLIP3, CNMD, COBLL1, COCH, COL11A1, COL14A1, COL21A1, COL2A1, COL3A1, COL4A6, COL6A1, COL6A2, COL9A1, COMTD1, COTL1, CPAMD8, CPM, CPNE7, CPT1A, CPT1C, CR1L, CRB2, CRYBG1, CSF2RA, CSK, CSTPP1, CTNNA2, CTXN1, CXCL12, CXCL14, CXCR4, CXXC4, CYFIP2, CYP2S1, DACH1, DCLK1, DCUN1D4, DDAH2, DGKH, DHRS3, DIAPH2, DLK1, DMRTA1, DMRTA2, DNAJA4, DOCK9, DPEP3, DPPA2, DPYSL5, DRC11, DSE, DSEL, DSP, DYNLT2B, DYRK1B, DYSF, DZIP1, E2F2, ECEL1, ECI2, EDARADD, EDIL3, EDN1, EDNRB, EFNA5, EFR3B, EGR1, ELL2, ELMOD1, EMC10, EME1, EMX2, ENC1, ENPP1, EPB41L3, EPB41L4B, EPHA4, EPHA7, ERBB2, ESRP2, ETV4, EXPH5, EYA4, EZR, FADS1, FAM20A, FBLIM1, FBN1, FBXO2, FERMT1, FGD5, FGF9, FGFBP3, FHDC1, FHOD3, FILIP1, FJX1, FLNB, FLT1, FN1, FOXC1, FOXG1, FOXI3, FOXO1, FOXO4, FRAS1, FRAT2, FRRS1L, FRZB, FURIN, FZD3, FZD5, GABRB3, GATA2, GDF3, GDPD2, GKAP1, GLB1L3, GLI1, GLI3, GLIPR2, GLIS3, GLT1D1, GNPTAB, GOPC, GPC1, GPC3, GPR157, GPR176, GPRC5A, GPSM1, GRB7, GREB1L, GREM1, GREM2, GRHL1, GRHL2, GRID2, GRM4, GUCY1A1, GYG1, HAP1, HAUS7, HERC6, HEY1, HHLA1, HOXB5, HPSE2, HRK, HS3ST4, HS3ST5, HS6ST2, HSPA1A, HSPB1, IDH3A, IFITM2, IFT38, IGFBP4, IGLON5, IKBIP, ILDR2, IMMP1L, INA, INHBA, IQCC, IQGAP1, IQGAP2, IQSEC2, IRX2, ISYNA1, ITGA5, ITPR2, JARID2, JRK, JUP, KCNAB1, KCNK1, KCNK10, KCNK6, KCNS3, KCTD7, KDR, KISS1R, KLF8, KLHL4, KPNA2, LARGE2, LBH, LCK, LDB2, LEF1, LEMD1, LFNG, LHFPL4, LHX2, LHX5, LIN7A, LIX1, LPAR3, LPAR4, LPGAT1, LRAT, LRRC49, LSAMP, LUM, LUZP2, LYN, LYPD6, LYPD6B, LZTS3, MAB21L2, MACROH2A1, MACROH2A2, MAGI2, MAP2, MAP3K13, MAPK10, MAPRE2, MARVELD1, MARVELD3, MBP, ME3, MEST, MET, METRN, MLF1, MME, MMP25, MOK, MPND, MPP1, MRAP2, MROH1, MRPS6, MRS2, MSN, MT1E, MT1F, MT1G, MT2A, MTARC2, MVB12B, MX1, MXD4, MYLIP, MYLK, MYO1E, MYO3B, MYO7A, MYOZ3, NANOG, NAV1, NAV2, NCALD, NCOA6, NDN, NDRG1, NDRG2, NDUFB7, NECAB1, NECTIN3, NEFL, NEFM, NEURL1, NFATC1, NFIA, NFIB, NFIL3, NGFR, NGRN, NID1, NKX1-2, NLGN4X, NLRP1, NME4, NMI, NOS1, NOVA1, NR2F1, NRCAM, NRG1, NSG1, NSMF, NTS, NUAK2, NUDT4, NUDT9, ODC1, OGDHL, OLFML3, OLIG3, OSBPL10, OTX1, OTX2, P2RY1, P3H3, PACSIN3, PALM3, PAPPA, PARP14, PAX6, PAX7, PCDHA10, PCED1A, PCLAF, PCSK9, PDGFA, PDIA5, PDLIM1, PDLIM7, PDPN, PGAM2, PGM1, PHC1, PHETA1, PHLDA2, PHLDB2, PIGU, PIK3CD, PIK3R3, PIWIL2, PKIA, PKIG, PLA2G2A, PLAAT5, PLCH1, PLEKHA2, PLEKHA4, PLPP2, PLPP3, PLSCR1, PNMA8A, POLR3GL, POU3F4, PPARGC1B, PPIC, PPL, PPM1B, PPM1H, PPP1R1A, PPP2R5A, PRAF2, PRDX2, PRELID2, PREX1, PRKCA, PRKX, PRNP, PROM1, PRR15, PRR7, PRRT2, PSMB1, PSMG3, PTCHD1, PTMS, PTPN14, PTPRO, PWWP2B, R3HCC1, RAB11FIP5, RAB29, RAB31, RAB4B, RABGAP1L, RAI1, RAPGEF5, RARRES2, RASGEF1B, RASIP1, RAX, RBM47, RBPMS, REEP1, RFTN1, RGL1, RGMA, RGS5, RIPK4, RIPOR2, RNASET2, RND3, RNF125, RNF130, RORA, RPRML, RRAGD, RRAS2, RRBP1, RSPO3, RTP1, RUNX1T1, RYR2, S100A10, SACK1F, SALL3, SAMD14, SCCPDH, SCD5, SCG3, SCG5, SCGB3A2, SCN9A, SCNN1A, SCPEP1, SCUBE1, SELENOP, SEMA3A, SEMA3E, SEPTIN6, SERPINB9, SERTAD4, SFRP1, SFRP2, SGK1, SH3KBP1, SHF, SHISA9, SHTN1, SIAH2, SIRT1, SIX3, SKAP2, SLC15A1, SLC16A10, SLC16A3, SLC17A5, SLC22A17, SLC22A23, SLC23A2, SLC2A3, SLC2A4RG, SLC30A3, SLC39A11, SLC3A2, SLC43A1, SLC44A1, SLC4A4, SLC6A15, SLC6A6, SLC7A2, SLC7A8, SLCO5A1, SMARCA2, SMOC1, SMYD3, SORBS2, SOX10, SOX12, SOX5, SOX6, SOX7, SP5, SPART, SPATS2L, SPECC1, SPEG, SPRY1, SRRM3, SRY, SSBP2, ST3GAL6, STEAP2, SULF1, SWI5, SYNJ2, SYNPO2, SYPL2, SYT11, SYT17, SYT6, TACC1, TAOK3, TBC1D15, TBC1D30, TBL1Y, TBX1, TBX3, TC2N, TCEAL5, TCEAL7, TCHP, TDRP, TENT5B, TERF1, TFCP2L1, TFE3, THRB, TIPE1, TLCD2, TMCC3, TMEM132C, TMEM169, TMEM200B, TMEM45A, TMEM51, TMEM54, TMEM64, TMEM8B, TMT1A, TMX1, TNFAIP8, TNFRSF8, TNIK, TPBG, TPD52, TPD52L1, TRABD2A, TRAF3IP2, TRPM3, TRPS1, TSHZ3, TSPAN11, TTC28, TUBA4A, TUBB2A, TUNAR, TYMS, UBASH3B, UBE2L6, UBE3D, UGP2, UGT8, UNC13A, UPK2, USP44, USP9X, UST, VAMP2, VARS2, VASH1, VASH2, VENTX, VIM, VIPR2, VRTN, VSIG10, WASF3, WFDC2, WNK2, WNT5B, WNT7B, WWC1, XKR6, YPEL1, ZBTB16, ZBTB3, ZDBF2, ZDHHC22, ZEB1, ZEB2, ZFHX4, ZNF300, ZNF350, ZNF398, ZNF428, ZNF473, ZNF488, ZNF503, ZNF521, ZNF528, ZNF595, ZNF600, ZNF608, ZNF649, ZNF667, ZNF677, ZNF717, ZNF850, ZSCAN10, ZSWIM9

Column: GLIA-73-2167-s010.xlsx-STab5-Aggrewell_DEGs-Unnamed_27
Genes (465): A2M, ABLIM3, ABTB2, ADAMTS2, ADAMTS6, ADGRG6, ADM, AFAP1L2, AGPAT2, AHNAK, AMER2, ANK3, ANKH, ANKRD33B, ANKS1A, ANXA11, ANXA2, ANXA9, AP3M2, AP5B1, ARAP2, ARHGAP29, ARHGDIB, ARHGEF40, ARID3A, ARID5B, ATF3, ATP1A2, ATP1B1, ATP2B4, ATXN1, B3GNT2, B3GNT5, BAMBI, BCL6, BCL9L, BIK, BLOC1S2, BMERB1, BMP4, BNC2, BNIPL, BTBD17, BTG1, C11orf96, C1QTNF1, C1orf115, CA12, CAB39L, CAMK2D, CAPG, CAVIN1, CBLB, CCBE1, CCDC177, CCDC69, CCN2, CD55, CD99, CDC42EP1, CDC50B, CDH2, CDH3, CDKN1C, CDX2, CENPX, CGN, CGNL1, CHD3, CHST15, CLDN10, COBLL1, COL2A1, COL6A1, COL6A2, COL9A1, CPVL, CR1L, CRABP2, CRACD, CRYBG1, CSRP1, CTSV, CTTNBP2, DACT1, DACT2, DCAF6, DCTPP1, DDX60L, DEPP1, DIPK1C, DLK1, DLX3, DLX6, DMRTA1, DMRTA2, DNAJC17, DNAJC24, DOCK9, DOK4, DPP4, DRC11, DSP, DSTN, DUSP5, DYSF, DZIP1, ECEL1, EDEM1, EDNRB, EFNA5, ELF1, ELF3, ELMO1, ELMOD1, ELOVL1, ELOVL4, EMILIN2, EMX2, ENDOD1, EPHB6, EPS8L2, EYA4, EZR, F11R, FAM107B, FAM110A, FAM216A, FAM89A, FANCL, FBLIM1, FBXO2, FERMT1, FEZF2, FGD5, FIBCD1, FILIP1, FKBP2, FLNB, FLVCR2, FN1, FOXI3, FOXO1, FOXO4, FURIN, FUT8, FZD3, GABARAPL1, GADD45G, GALNT6, GAS7, GATA2, GATA3, GATA5, GDF7, GFRA1, GLIPR2, GOPC, GPRASP2, GPRC5A, GPRC5C, GREB1, GRHL1, GRHL2, GYG1, H2AJ, HAND2, HAP1, HDHD3, HEY1, HMOX1, HMX1, HOXA1, HPGD, HS6ST2, HS6ST3, HSPB1, HTR1E, ID4, IGFBP3, IGSF3, ILDR2, ISL1, JAK1, JCAD, JDP2, JUND, JUP, KAZN, KCNK1, KCNMA1, KCTD12, KDM4B, KDR, KIAA0753, KLF4, KLHDC8A, KRT18, KRT19, KRT7, KRT8, LAD1, LAMC1, LAMC2, LAYN, LBH, LEFTY2, LGALS3, LGI2, LHX2, LIFR, LIMA1, LINGO1, LMCD1, LMNA, LPAR4, LRRN4, LTBR, LYN, LYPD5, LYPD6, LYPD6B, MAFF, MAFK, MAGI2, MAGOH, MAP3K13, MAPK10, MATN2, ME3, MET, MFAP5, MICALL1, MLF1, MLPH, MMP14, MND1, MNS1, MSX2, MT1E, MT1F, MT2A, MTUS1, MXRA5, MYH9, MYLIP, MYLK, MYO1C, MYO5B, MYOF, NACC2, NADK, NAV2, NDRG1, NDRG2, NECTIN3, NECTIN4, NEFM, NELL2, NFE2L3, NFIL3, NGFR, NHERF1, NMI, NR2F1, NRG1, NRXN1, NRXN3, NSG1, ODC1, OLFML3, OLIG3, OTX1, OVOL1, OXCT1, P2RY6, PAX6, PCDH1, PCDHA10, PCLAF, PDGFA, PDK4, PDLIM1, PEAR1, PERP, PFKP, PHF6, PHYHIPL, PIMREG, PIWIL2, PKP2, PKP3, PLD1, PLEC, PLEKHA2, PLPP3, PLSCR1, PNMA8A, POU3F1, POU3F4, PPIC, PPP1R13L, PPP1R15B, PRKCE, PRKCH, PRLR, PRNP, PRR15, PRRG4, PRRT2, PRRX1, PRSS12, PRSS8, PSD4, PSMG3, PTCHD1, PTH1R, PTN, PWWP2B, PXK, RAB11FIP1, RAB11FIP4, RAB25, RAB31, RASGEF1B, RASGRF2, RASIP1, RAX, RBBP8NL, RBL1, RCAN3, RELN, RFC4, RFTN1, RIGI, RIPOR2, RORA, RRBP1, RREB1, RYBP, RYR2, S100A10, SACK1F, SAT1, SCUBE2, SELENOP, SEMA3A, SEMA3C, SEPTIN6, SERPINB9, SERPING1, SESN2, SFN, SFRP2, SFXN3, SGK1, SH2D4A, SH3BP5, SH3KBP1, SHC2, SIMC1, SIX6, SKAP2, SLC15A1, SLC16A10, SLC16A3, SLC22A23, SLC24A3, SLC35F2, SLC39A2, SLC3A2, SLC4A4, SLC7A2, SMAD6, SMAGP, SMARCA2, SMOC1, SMTNL2, SOD3, SOX10, SOX3, SOX7, SP6, SPATS2L, SPECC1, SPEG, SPINT2, SPTBN1, STK10, STOM, SVEP1, SYDE2, SYNE1, SYNJ2, SYT2, SYT7, SYTL5, TAC3, TACC1, TACSTD2, TAOK3, TAPBP, TAX1BP3, TBL1Y, TBX4, TCEAL5, TCEAL7, TDRP, TEAD3, TES, TFAP2A, TFAP2C, TFCP2L1, TFEB, TFPI2, THBS1, THRB, THSD7A, TJP3, TLN1, TMEM132E, TMEM154, TMEM200B, TMEM209, TMEM38B, TMEM51, TMEM54, TMPRSS2, TMSB15A, TMT1A, TNIK, TNNT2, TNS1, TPBG, TPM1, TRAPPC10, TRIML2, TSC22D2, TSPAN11, TTL, TTYH2, UBALD2, UBE2C, UBE2Q2, UPK2, UPP1, VASN, VEGFA, VIPR2, WASF3, WDR76, WIPF1, WIPI1, WNT2B, WNT5B, WNT6, WWC3, YPEL1, ZBTB16, ZBTB42, ZNF488, ZNF528, ZNF667, ZNF677, ZNF680

Column: GLIA-73-2167-s010.xlsx-STab5-Aggrewell_DEGs-Unnamed_34
Genes (465): A2M, ABLIM3, ABTB2, ADAMTS2, ADAMTS6, ADGRG6, ADM, AFAP1L2, AGPAT2, AHNAK, AMER2, ANK3, ANKH, ANKRD33B, ANKS1A, ANXA11, ANXA2, ANXA9, AP3M2, AP5B1, ARAP2, ARHGAP29, ARHGDIB, ARHGEF40, ARID3A, ARID5B, ATF3, ATP1A2, ATP1B1, ATP2B4, ATXN1, B3GNT2, B3GNT5, BAMBI, BCL6, BCL9L, BIK, BLOC1S2, BMERB1, BMP4, BNC2, BNIPL, BTBD17, BTG1, C11orf96, C1QTNF1, C1orf115, CA12, CAB39L, CAMK2D, CAPG, CAST, CAVIN1, CBLB, CCBE1, CCDC177, CCDC69, CCN2, CD55, CD99, CDC42EP1, CDC50B, CDH2, CDH3, CDKN1C, CDX2, CGN, CGNL1, CHD3, CHST15, CLDN10, COBLL1, COL2A1, COL6A1, COL6A2, COL9A1, CPVL, CR1L, CRABP2, CRACD, CRYBG1, CSRP1, CTSV, CTTNBP2, DACT1, DACT2, DCAF6, DCTPP1, DDX60L, DEPP1, DIPK1C, DLK1, DLX3, DLX6, DMRTA1, DMRTA2, DNAJC17, DNAJC24, DOCK9, DOK4, DPP4, DRC11, DSP, DSTN, DUSP5, DYSF, DZIP1, ECEL1, EDEM1, EDNRB, EFNA5, ELF1, ELF3, ELMO1, ELMOD1, ELOVL1, ELOVL4, EMILIN2, EMX2, ENDOD1, EPHB6, EPS8L2, EYA4, EZR, F11R, FAM107B, FAM110A, FAM216A, FAM89A, FANCL, FBLIM1, FBXO2, FERMT1, FEZF2, FGD5, FIBCD1, FILIP1, FKBP2, FLNB, FLVCR2, FN1, FOXI3, FOXO1, FOXO4, FURIN, FUT8, FZD3, GABARAPL1, GADD45G, GALNT6, GAS7, GATA2, GATA3, GATA5, GDF7, GFRA1, GLIPR2, GOPC, GPRASP2, GPRC5A, GPRC5C, GREB1, GRHL1, GRHL2, GYG1, H2AJ, HAND2, HAP1, HDHD3, HEY1, HMOX1, HMX1, HOXA1, HPGD, HS6ST2, HS6ST3, HSPB1, HTR1E, ID4, IGFBP3, IGSF3, ILDR2, ISL1, JAK1, JCAD, JDP2, JUND, JUP, KAZN, KCNK1, KCNMA1, KCTD12, KDM4B, KDR, KIAA0753, KLF4, KLHDC8A, KRT18, KRT19, KRT7, KRT8, LAD1, LAMC1, LAMC2, LAYN, LBH, LEFTY2, LGALS3, LGI2, LHX2, LIFR, LIMA1, LINGO1, LMCD1, LMNA, LPAR4, LRRN4, LTBR, LYN, LYPD5, LYPD6, LYPD6B, MAFF, MAFK, MAGI2, MAGOH, MAP3K13, MAPK10, MATN2, ME3, MET, MFAP5, MICALL1, MLF1, MLPH, MMP14, MND1, MNS1, MSX2, MT1E, MT1F, MT2A, MTUS1, MXRA5, MYH9, MYLIP, MYLK, MYO1C, MYO5B, MYOF, NACC2, NADK, NAV2, NDRG1, NDRG2, NECTIN3, NECTIN4, NEFM, NELL2, NFE2L3, NFIL3, NGFR, NHERF1, NMI, NR2F1, NRG1, NRXN1, NRXN3, NSG1, ODC1, OLFML3, OLIG3, OTX1, OVOL1, OXCT1, P2RY6, PAX6, PCDH1, PCDHA10, PCLAF, PDGFA, PDK4, PDLIM1, PEAR1, PERP, PFKP, PHF6, PHYHIPL, PIMREG, PIWIL2, PKP2, PKP3, PLD1, PLEC, PLEKHA2, PLPP3, PLSCR1, PNMA8A, POU3F1, POU3F4, PPIC, PPP1R13L, PPP1R15B, PRKCE, PRKCH, PRLR, PRNP, PRR15, PRRG4, PRRT2, PRRX1, PRSS12, PRSS8, PSD4, PSMG3, PTCHD1, PTH1R, PTN, PWWP2B, PXK, RAB11FIP1, RAB11FIP4, RAB25, RAB31, RASGEF1B, RASGRF2, RASIP1, RAX, RBBP8NL, RBL1, RCAN3, RELN, RFC4, RFTN1, RIGI, RIPOR2, RORA, RRBP1, RREB1, RYBP, RYR2, S100A10, SACK1F, SAT1, SCUBE2, SELENOP, SEMA3A, SEMA3C, SEPTIN6, SERPINB9, SERPING1, SESN2, SFN, SFRP2, SFXN3, SGK1, SH2D4A, SH3BP5, SH3KBP1, SHC2, SIMC1, SIX6, SKAP2, SLC15A1, SLC16A10, SLC16A3, SLC22A23, SLC24A3, SLC35F2, SLC39A2, SLC3A2, SLC4A4, SLC7A2, SMAD6, SMAGP, SMARCA2, SMOC1, SMTNL2, SOD3, SOX10, SOX3, SOX7, SP6, SPATS2L, SPECC1, SPEG, SPINT2, SPTBN1, STK10, STOM, SVEP1, SYDE2, SYNE1, SYNJ2, SYT2, SYT7, SYTL5, TAC3, TACC1, TACSTD2, TAOK3, TAPBP, TAX1BP3, TBL1Y, TBX4, TCEAL5, TCEAL7, TDRP, TEAD3, TES, TFAP2A, TFAP2C, TFCP2L1, TFEB, TFPI2, THBS1, THRB, THSD7A, TJP3, TLN1, TMEM132E, TMEM154, TMEM200B, TMEM209, TMEM38B, TMEM51, TMEM54, TMPRSS2, TMSB15A, TMT1A, TNIK, TNNT2, TNS1, TPBG, TPM1, TRAPPC10, TRIML2, TSC22D2, TSPAN11, TTL, TTYH2, UBALD2, UBE2C, UBE2Q2, UPK2, UPP1, VASN, VEGFA, VIPR2, WASF3, WDR76, WIPF1, WIPI1, WNT2B, WNT5B, WNT6, WWC3, YPEL1, ZBTB16, ZBTB42, ZNF488, ZNF528, ZNF667, ZNF677, ZNF680

Column: GLIA-73-2167-s010.xlsx-STab8-DS_DEGs-Unnamed_7
Genes (641): AASS, ABHD12B, ACOT8, ACOX1, ACTA1, ACTA2, ADAMTS16, ADAMTS8, ADCY2, ADGRG2, ADGRL3, ADM, ADRA2A, AGPAT2, AHDC1, AJAP1, AJUBA, AK3, AK4, AKIRIN1, ALKAL2, ANGPT1, ANKRD1, ANKRD33B, ANKRD6, ANXA11, ANXA2, AP1M2, APBA2, APC2, APELA, APLP1, ARHGAP10, ARHGAP15, ARL4C, ARRB1, ASPH, ATG3, ATP1A2, ATP2B1, ATP5MC1, ATXN7L1, B3GALT1, B3GALT5, B3GNT7, BCL11A, BCL11B, BCL7A, BICDL2, BIK, BLVRB, BNC2, BOC, BRINP1, BTBD17, C19orf33, C1QTNF6, CABLES1, CACNA2D1, CADM1, CALB1, CAPG, CAPN6, CBLB, CBR1, CBR3, CCDC138, CCDC177, CCDC50, CCDC69, CCDC80, CCKBR, CCL26, CCNG2, CD24, CD9, CDCA7L, CDCP1, CDH1, CDH11, CDH2, CDH3, CDK6, CDS1, CEBPZ, CEBPZOS, CEMIP2, CFAP95, CGNL1, CHCHD10, CHD3, CHST15, CHST8, CHST9, CHSY1, CITED2, CKMT1A, CLDN7, CLUH, CMTM3, CMTM7, CNMD, CNOT6L, CNP, CNTN2, CNTNAP2, COL4A5, COL4A6, COL6A1, COL6A2, COMMD7, COMTD1, CPT1A, CPXM1, CR1L, CRB2, CRIPTO, CRLF1, CRYBG1, CRYM, CST3, CTNNA2, CTNND2, CTXN1, CXCL12, CXCL14, CXCL5, CXXC4, CYB5A, CYP2S1, CYYR1, DACH1, DCLK1, DCPH1, DCUN1D4, DCUN1D5, DDAH2, DEPTOR, DHRS3, DIDO1, DKK1, DLK1, DMXL1, DNAJB6, DNMT3B, DOCK1, DPPA2, DPPA4, DPYSL5, DSP, DTX4, DZIP1, ECI2, EDNRB, EEF1A2, EFNA5, EFNB2, EFS, EGLN3, EML1, ENC1, ENTREP1, EPCAM, EPHA1, EPHB1, EPHB2, EPOP, EPS8L2, ERBB2, ERBB3, ESRP1, ESRP2, ETS2, ETV1, ETV4, ETV5, EXOC2, EZR, FAM171A1, FAM20A, FAM43A, FAT1, FAT4, FBLIM1, FBN1, FBN2, FBXO2, FERMT1, FEZF1, FGF12, FGF19, FGF2, FGF4, FHOD3, FIGN, FILIP1, FKBP4, FLNB, FLT1, FLVCR1, FMN1, FOXD3, FOXH1, FOXN3, FOXO1, FOXO4, FRAT2, FST, FXYD5, FZD2, FZD3, FZD5, FZD8, GAB2, GABRB3, GAD1, GADD45G, GAL, GALNT10, GALNT3, GALNT6, GCNT2, GDF3, GFPT2, GLB1L3, GLI3, GLIS3, GNB4, GNG12, GNPTAB, GPC1, GPC3, GPC4, GPR153, GPR161, GPR176, GREM1, GRID2, GRM3, GRM4, GSTP1, HAPLN1, HES1, HEY2, HHLA1, HK1, HPGD, HRK, HS3ST5, HS6ST2, ID1, ID2, ID3, ID4, IDH2, IDO1, IFITM3, IFT57, IGFBP5, ILDR2, INHBA, IQGAP1, IQGAP2, IRF2BPL, IRX1, IRX3, IRX5, ITGA5, JADE1, JADE2, JAG2, JARID2, JDP2, JMJD1C, JUN, KCNK10, KCNK12, KCNK6, KCNN3, KDR, KIF1A, KIT, KLHDC8B, KLHL4, KLKB1, KRT18, L1TD1, LACTB, LAPTM4B, LBH, LCK, LDB2, LDLRAP1, LEF1, LEFTY1, LHX4, LHX5, LIMCH1, LITAF, LMO1, LMX1A, LPAR1, LRFN5, LRP2, LRRC2, LRRC4, LUZP2, LYN, LYPD1, MACROH2A2, MAD2L2, MAGI2, MAL2, MAML3, MAN1A2, MAP1A, MAP2, MAP7, MAP7D1, MARVELD3, MCOLN3, MCRIP2, MED13L, MED14, MEIS2, MET, METRN, MGAT5, MINDY2, MME, MMP24, MMP25, MPPED2, MRAP2, MRS2, MSX2, MT1F, MT1X, MT2A, MUC3A, MYLIP, MYLK, MYO3B, MYOZ3, NALF1, NANOG, NAV1, NCAM1, NCOA6, NDRG2, NDUFAB1, NDUFAF7, NDUFV1, NEBL, NECAB1, NEDD9, NEFL, NFE2L3, NIBAN1, NKX1-2, NLGN4X, NMI, NMRK2, NMU, NNAT, NODAL, NOS1, NQO2, NR2F2, NR3C1, NRG1, NRIP3, NSD2, OAT, ODC1, OGDHL, OLFM3, OLIG3, OPN3, OSBPL10, OSTM1, OTX1, OTX2, P2RY1, PACSIN3, PALLD, PAM, PAPPA, PCDH17, PCDH18, PCDH19, PCLAF, PCSK9, PDE5A, PDGFA, PDK1, PDLIM1, PDLIM7, PDPN, PDZD4, PEG10, PGM1, PHC1, PHLDA1, PIK3R3, PIM2, PKDCC, PKNOX2, PLAAT3, PLAAT5, PLPP1, PLS3, PLSCR1, PMAIP1, PMEPA1, PNMA2, PODXL, POLR3G, POU3F1, POU3F2, POU5F1, POU5F1B, POU6F2, PPA2, PPARGC1B, PPIC, PPL, PPP1R3B, PRICKLE1, PRKCA, PRKCQ, PROCR, PRRX1, PRSS23, PRSS8, PRXL2A, PTAR1, PTCHD1, PTH1R, PTMS, PTPN13, RAB11FIP2, RAB17, RAB34, RABGAP1L, RAD51C, RAP1GAP2, RAPGEF5, RARRES2, RASGEF1A, RASGRP2, RASL11B, RBM47, RBP1, RBPMS2, RESF1, RFLNB, RGL1, RGMA, RHOQ, RNASET2, RNF152, ROBO3, ROR2, RPRM, RRAS2, RSPO2, RTP1, RUNX1T1, RYR2, S100A10, SACK1F, SALL1, SAMD14, SAMHD1, SCARB1, SCG3, SCGB3A2, SCNN1A, SCUBE3, SDK2, SEC24D, SELENOP, SEMA3A, SEMA3E, SEPHS1, SERPINB9, SERTAD4, SESN3, SEZ6, SGCB, SGK1, SHC2, SHISA2, SHISA9, SIGIRR, SIRT1, SKIDA1, SKIL, SLC16A10, SLC18B1, SLC22A23, SLC2A3, SLC30A3, SLC35E2B, SLC43A1, SLC44A1, SLC5A3, SLC7A3, SLC7A5, SMAD7, SMARCA2, SMIM10L2A, SMOC1, SMPDL3B, SORBS2, SOX11, SOX21, SOX3, SPATS2L, SPINK5, SPRY2, SPSB2, SRY, ST6GAL1, STMN2, STOX2, SUFU, SYNGR1, SYT11, SYT2, TAOK3, TARS1, TBC1D23, TBL1X, TC2N, TCAF1, TCEA1, TDRP, TEAD4, TENM4, TENT5B, TERF1, TFAP2A, TFAP2B, TFE3, TFPI, THBS2, TIMP4, TJP2, TLCD3B, TLE4, TMEM125, TMEM141, TMEM158, TMEM229A, TMEM38A, TMEM64, TMT1A, TNC, TNFRSF19, TNFRSF8, TNNC2, TNNT1, TPBG, TPD52, TPST2, TRABD2A, TRDN, TRIM69, TRIML2, TRNP1, TSLIG3A, TSPAN11, TSPAN5, TTC3, TTC39C, TUBA1A, TUBA4A, TUBB2A, TUBGCP5, UBE3D, UGP2, UGT8, UNC5B, UNC5D, UPP1, UQCC3, USO1, USP28, USP44, USP53, USP9X, UTF1, VAMP8, VASH1, VASH2, VENTX, VIM, VLDLR, VRTN, VSIG10, VSNL1, VWA1, VWDE, VWF, WASF3, WFDC2, WIPF1, WLS, YAF2, ZBTB3, ZDBF2, ZDHHC22, ZDHHC23, ZFHX4, ZNF296, ZNF385B, ZNF385D, ZNF398, ZNF486, ZNF488, ZNF503, ZNF518B, ZNF600, ZNF608, ZNF649, ZNF664, ZNF677, ZNF703, ZNF717, ZNF75D, ZNF770, ZNF814, ZNF829, ZNF850, ZNF90, ZNRD2, ZSCAN10, ZSCAN2, ZSWIM6
